Paper: PMC7608753
Gene lists read by software from the paper's tables and supplementary files (Rummagene). Names were converted to human gene symbols, whatever the organism studied; row order is not kept.

Column: supp_gad.340190.120_Supplemental_Table_S2.docx-0-Gene
Caption: Supplemental Material
Genes (15): CDC45, CDC6, CDT1, DONSON, GINS1, MCM4, MCM5, ORC1, ORC4, ORC6, POLD1, POLD2, POLE, POLE2, PRIM1

Column: supp_gad.340190.120_Supplemental_Table_S3.xlsx-Table_S3-SYMBOL
Caption: Supplemental Material
Genes (11): CPAP, KRTAP5-5, MUC16, OR6C4, ORC1, PLA2G4F, PLK4, POLE, PRIM1, SKA3, TYRO3

Column: supp_gad.340190.120_Supplemental_Table_S1.docx-0-Gene
Caption: Supplemental Material
Genes (16): CDC45, CDC6, CDT1, DONSON, GINS1, MCM4, MCM5, ORC1, ORC4, ORC6, POLA1, POLD1, POLD2, POLE, POLE2, PRIM1
